Gene lists read by software from the paper's tables and supplementary files (Rummagene). Names were converted to human gene symbols, whatever the organism studied; row order is not kept.

Genes (27): CORO1A, TYMP, FCN1, TYROBP, APOBR, AIF1, IFITM3, FCGRT, ITGB2, VASP, LGALS9, HDLBP, ZFAND5, ADAR, MARCKS, CST3, PLXNC1, RAC2, SPN, CTSZ, SERPINA1, OAS2, CD74, S100A6, CTSS, KIAA0930, CYBA
Column: Table_7.XLSX-Sheet1-Supplementary_Table_7_Increased_m5C_levels_and_up-regulated_expression_in_SLE_CD4_T_cells_compared_with_healthy_controls
Caption: cells of SA versus HCs and SM-MA versus HC groups, respectively (Figure 4A and **Supplementary Table S7**)  Increased m5C levels and up-regulated expression in SLE CD4+ T cells compared with healthy controls  Click here for additional data file

Genes (52): NRGN, BST2, OAS3, CTSB, TYMP, PNP, PLD3, ANXA5, APP, MYO15B, SCO2, GRB2, LYZ, SIGLEC1, LRP1, SERF2, NUMB, PPT1, TYROBP, ECE1, HBB, SLC6A6, CTNNB1, EIF5, STAT1, CPVL, LYN, CTSS, GAPDH, CORO1A, OAZ1, SH3BP2, RAD23B, PRKACA, HCK, TKT, H3-3B, MPEG1, LTBR, PCED1B, MS4A6A, ATF4, IFI30, STK17B, CYBA, MYD88, PNPLA2, LBR, TPM3, ADAR, SORT1, RNF19B
Column: Table_7.XLSX-Sheet1-Unnamed_1

Genes (210): RPL15, ARHGEF2, RPS2, RPS19, GNB1, LSP1, RCC2, PRRC2B, GBP2, RPS27A, ITGAL, TMSB4X, MT-ND1, SH3BP1, ADGRE5, RPL31, GPRIN3, ADAR, CAPN15, RPS15, CD74, EEF1B2, EEF2, MT-ND5, HNRNPF, TYMP, RASA2, DUSP1, MT-ATP6, RPL21, UBB, RPGR, HLA-DPB1, KLHDC10, RPS4X, CD300LB, FXYD5, YBX1, RPS9, EHBP1L1, RACK1, MIDEAS, MYH9, VPS13C, SPI1, TGOLN2, FTL, TPT1, AHNAK, EEF1A1, AIF1, HNRNPU, FMNL1, NSD3, MT-ND4L, RPS25, SLK, DCN, TYROBP, CD3E, OGA, IFITM3, SERPINA1, PTPRC, S100A4, RPL28, RPS10, RAC2, SETD1B, MICAL2, KIAA0930, ITGB7, GRK6, IL32, RPS14, GNAI2, TMA7, POLR2A, OAS2, HLA-C, MYO1F, FLNA, RPL18, RPLP1, HLA-A, HLA-DRA, RPS28, USP47, EHMT1, FGD3, COX8A, LCP1, HDLBP, RPL13, CSF3R, CTSS, MT-CO3, JUND, RBM39, MT-ND2, OAZ1, ARHGEF1, LGALS9, ALDOA, SPN, RPL19, CD3D, PFN1, APLP2, TPM3, CDKN1B, KLF2, CYBA, RPL23, CDK13, HLA-B, VASP, MARCKS, MAP2K2, SH3TC1, ACTG1, ARPC3, RPL41, SCAND1, ANXA11, RPL26, SEPTIN9, MYO1G, OGT, PSAP, EMP3, IL7R, MT-CO1, PLEC, RPL7A, HECA, FTH1, SYNCRIP, RPS11, BCL11B, TPP1, RNF213, FCGRT, RPS8, CTSZ, CD37, CEBPB, ITGB2, VCPIP1, MT-CO2, CFL1, RPL13A, PCBP2, MARK3, CST3, VIM, TUBA1A, CORO1A, H3-3B, GAPDH, CORO7, EIF3L, PCBP1, SPAG9, MCL1, ACTB, CRTC2, B2M, YWHAH, FCN1, MT-ND4, MT-ATP8, MT-CYB, RPS12, C1orf162, PMM2, RPS3, TAPBP, SRRM2, HNRNPA3, ANKRD44, SMCHD1, KLF13, RPLP0, PRDM15, APOBR, SRSF3, FOXK1, RPL32, RPS3A, RPL11, SIGMAR1, ZFAND5, TKT, JUNB, RPL3, RSRP1, PABPC1, PKM, TSC22D4, EWSR1, S100A6, EIF5A, NISCH, TSC22D3, ETS1, PLXNC1, H2BC5, RPL36, ITM2B
Column: Table_4.XLSX-HC_vs_SA-GeneSymbol
Caption: T cells of the SA group compared to those in HCs (Figure 3A and **Supplementary Table S4**)  Genes with the differential m5 C levels in SLE CD4+ T cells compared to healthy controls  Click here for additional data file

Genes (246): VSIR, ECE1, SNRNP70, CTSB, RPL11, PRKCB, SH3BP2, AHNAK, CDC42SE1, UTRN, MYO15B, TKT, HNRNPK, RAN, EWSR1, DDX60L, SERF2, LARP1, IL7R, RAP1B, MT-ND1, GGA3, RPS2, MT-ATP6, FMNL1, FAM117A, JUNB, TCF7, PPP1R15A, MIF, SLK, EIF5, CDK5RAP3, PLEC, VIM, LYN, RPS3, RPS8, CD74, OGA, APP, KLHDC10, ACTG1, LRP1, TCIRG1, FTL, HSPH1, DCN, HLA-E, RPL18, SMAP2, PTP4A2, VCPIP1, RPL28, GRB2, STAT1, MYD88, PREX1, MT-CO3, CEBPB, ANXA5, RPL41, EP400, ITGA4, GID8, UBTF, RPS11, MIDEAS, RPL13A, MPEG1, PABPC1, TCERG1, B2M, OAZ1, SLC6A6, RPS27A, CD44, OGT, TOMM5, PRKAR1A, EEF1B2, TPT1, PPIB, CD300LB, PRDM15, PNP, SIGMAR1, BCL11B, RPS24, UBB, SET, SRSF5, PRKACA, PSAP, RNF19B, ADD1, YBX1, DDX17, CRTC2, PPIA, IL32, EHBP1L1, CELF2, APLP2, ALDOA, TMSB4X, RPL26, HLA-B, TYROBP, USP24, MYH9, MATR3, CORO7, RPL13, MT-ND4, HMGB1, ITM2B, ESYT2, STK17B, HBB, SCO2, ADAR, FLNA, ARHGEF2, LTBR, RPL12, CSDE1, NLRP1, HK1, HLA-DRA, TXNIP, LEF1, ACTB, RPL32, SORT1, MS4A6A, EHMT1, TRPC4AP, MACF1, CGGBP1, CYBA, TMA7, CMTR1, ATP5F1C, SPAG9, TUBA1A, PCBP2, HNRNPA1, TAOK3, CTNNB1, JMJD1C, MCL1, NUMB, CTSS, CORO1A, IQSEC1, S1PR4, RPL31, H3-3B, IFI30, FTH1, RPGR, PLAUR, HCK, KDM4B, MT-ATP8, PTPRC, ARHGAP4, CIB1, GBP2, SMAD3, MT-ND2, ETS1, DDX5, NBEAL2, TYMP, MICAL2, ARHGEF18, GRK6, SEC31A, LBR, GPRIN3, DHX9, RPS4X, CYTH1, LSP1, CPVL, SEPTIN9, RPS28, GNAS, MT-CO2, PNPLA2, MAF, RNF213, LILRB3, RPL19, NRGN, EEF1A1, RPL7A, RPLP1, TSC22D3, EEF2, CUL3, HNRNPH1, MT-ND5, NDUFB2, HNRNPU, IRF1, DAP3, HNRNPM, CD1D, ATF4, RPS19, SF1, HECA, PPT1, PLD3, SETD1B, RPL23, DUSP1, OAS3, YWHAH, AOAH, EIF2S3, LYZ, SAT1, KPNB1, TPM3, BST2, BAP1, PABPC4, HERC1, RPS12, ITGAL, MT-ND4L, RAD23B, MT-CO1, PTPRJ, RPS3A, PCED1B, GAPDH, MT-CYB, S100A4, RPL21, SIGLEC1, PCBP1
Column: Table_4.XLSX-HC_vs_SM-MA-gene_name

Genes (400): ACTG1, SIAH2, EEF1A1, LSP1, LFNG, PTP4A2, SNRNP70, HLA-F, TMEM134, SRRM2, FTL, S100A6, RPS2, GOLGB1, SIGMAR1, GNAS, CD300LF, DDX3X, RPL27, RPS18, MYL6, RPL10, PCBP1, HLA-B, KMT2E, CNBP, JUND, RCSD1, HSPA5, EEF1B2, RPS10, RPL14, IK, PREX1, SEC61A1, RPS4X, HSP90AB1, PLIN3, RPS16, ARHGEF1, RAC2, TPP1, PKN1, ELOB, TRIM28, HNRNPU, EZR, GPRIN3, CFL1, BCL9L, PTPRC, AHSA1, MVP, PBXIP1, IL32, JUNB, SERPINB1, RPL27A, RPL28, H4C5, RPL7A, RPLP0, PPIA, EEF2, LAPTM5, MT-ATP6, MAP2K2, CALM3, LRP1, MAP3K2, ATN1, TMSB10, ARF1, SRRT, KMT2B, PLEC, PIM1, EEF1D, ACTB, SPATA13, JMJD1C, RPL23A, EIF5A, CYBA, CTSS, NCOR2, PNRC1, HECA, LYZ, RPS25, S100A4, PCBP2, TYMP, RB1CC1, TKT, RHOA, TBC1D10C, FGR, RPS14, SPTAN1, DDX17, SUMO1, RPL13, CCND2, PLCB2, CDC42SE2, COTL1, PTPRJ, MT-ATP8, ZBTB7A, SLK, ARPC5, STT3B, TOMM7, MYO9B, RPS27A, RPS20, AIF1, RPS3A, IL7R, YWHAH, FCN1, HNRNPC, PRDM15, HSP90AA1, SEPTIN9, EPB41, MT-CO1, NUMA1, RPS6, H3-3B, NUCLEOLIN, ARFGEF1, UBB, CST3, ALDOA, RACK1, FOXK1, DDX5, HLA-DRA, RPLP2, UBTF, ATP5F1A, TCF7, TMEM50A, CYBB, PDS5A, MCL1, CYTH1, LUC7L2, PTMA, CRTC2, LCP1, FLNA, VIM, RPS11, MYH9, ACTR3, RPL4, TNFAIP3, RPSA, RPS12, SERF2, RPS3, TMA7, MRFAP1, RPL37, ZAP70, MT-ND2, ITGB2, BAG6, RPL8, OGT, MT-ND1, EEF1G, RPL12, RPL19, GDI2, MRPL41, ARHGDIB, ATP5MF, IFI30, APLP2, RPS28, MIF, RPL32, DCN, VCPIP1, LARP4B, MAN1B1, MYPOP, RPL10A, RPS15, RPL5, RPS9, PET100, KDM5A, MT-CYB, PRPF8, SON, MEFV, RPL41, H2BC21, SPTBN1, PDXDC1, SAMHD1, DUSP6, U2AF2, CPVL, SND1, TXNIP, OAZ1, GAPDH, NPM1, SMARCA4, MT-ND5, HLA-E, VASP, MT-ND4L, CD74, ZNF787, ATP1A1, CEBPD, DNM2, GRN, MICAL2, CEBPB, UBR4, MACF1, MYL12A, TMSB4X, APP, RABL6, TMEM131L, EXOC7, FOS, CORO7, IRF2BP2, PSAP, B2M, SRGN, RPL11, EIF4B, LTB, CTSB, HSPA8, HNRNPK, TAPBP, RPL35, SPAG9, MIDEAS, TPT1, IFITM3, UBC, ASAH1, TNFRSF1B, TLE5, GSTK1, ZFP36, RPL3, YBX1, PRKCB, RBM3, CD3E, PPIB, RPS29, USP36, MLST8, ANKRD12, HLA-A, BCL11B, ARHGEF18, EIF4A2, RPL37A, RPL31, LIMD2, FYN, FXYD5, RBM39, EIF4A1, PLEKHO2, MAN1A2, DNAJC5, ALOX5, ITGB1, PTPRA, SRSF5, LRRK2, RNF213, SPI1, CD44, RPL7, TNRC18, RANBP2, OGFR, CBX5, NCF1, SAFB2, SERPINA1, RPS5, SORL1, RPL24, GRK6, LDHA, PPP1CB, ACTN4, PIK3CD, IFNGR2, TUBA1A, LRRC25, RPL35A, ARF6, PRDX2, EHMT1, FCGRT, RPL13A, PABPC1, ATF4, HLA-C, ARPC1B, ANKRD13C, AHNAK, EWSR1, ARAP1, SETD1B, GNAI2, ETS1, OGA, MT-CO3, CDC42SE1, FTH1, S100A10, CSDE1, EIF1, CD300LB, RPS27, MT-ND4, ITM2B, TLN1, WARS1, KLF2, FUS, SRSF7, NOP53, GRB2, CORO1A, RPL23, HK1, RPGR, USP47, CIB1, MT-CO2, ARHGAP4, RPS19, AKNA, PARP1, PAG1, PKM, BRD2, LGALS9, PABPN1, CSK, PIM2, RPL18, CTSD, PFN1, KIF5B, KLHDC10, RPS21, NUP88, RPS8, CASP1, ZC3H13, HMGB2, ARHGAP45, RPL26, SF3B2, PGK1, UQCRH, WNK1, CRKL, UBE2D3, RPS24, MSN, LENG8, SENP7, ZYX, MYADM, NFKBIA, H1-4, GNB1, RPL21, LY6E, ADAR, DUSP1, GRK2, RPLP1, NRBP1, CAMK2G, NFKBIZ
Column: Table_3.xlsx-HC-Unnamed_4
Caption: SM-MA patient replicates (“high-confidence” set) were used in subsequent bioinformatics analyses (Figure 2A and **Supplementary Table S3**)  Dataset of all identified m5C sites in CD4+ T cells of HCs and SLE patients  Click here for additional data file

Genes (1487): MARK3, RRAGA, SH2B3, PIGQ, EIF3K, DNAJB6, TLN1, TYROBP, LRPPRC, HDLBP, PCED1B, RNASET2, SPOCK2, NFKBIA, RFFL, CSNK1G2, MTDH, ENO1, TMSB4X, CTBP1, H1-4, GLUD1, EXOSC6, RPL35, TBL1X, RCC2, RSRP1, ZC3H18, MARCHF7, YBX1, HLA-B, NFAM1, SKI, ATG16L2, STAB1, LEF1, RAB10, HCLS1, PABPC1, SYNE2, KDM5A, OAS2, PBRM1, CANX, RPL37, IRS2, EEF1D, SNX20, BTG2, PSD4, EIF4G1, SMARCA2, TTC7A, ICAM3, NFKB1, DLST, CAPN2, INPPL1, SPAG9, CTDSP2, CEBPD, PPP6R1, MLXIP, MVP, ANKRD13D, SAT1, GATAD2A, HIPK3, STK24, STIM1, IL6R, PCBP2, H1-2, GLS, EDEM2, EZR, SECTM1, GNA15, NBR1, PDE12, PNISR, ZFP36L2, NISCH, TRADD, NOTCH1, SELL, TOP1, LTB, EHBP1L1, FBXW5, RNF44, ANXA2, CTSB, SAFB, ZFP36L1, SESN3, GNAS, MEF2D, USP7, OCIAD1, EML3, ADA2, ESYT1, ID2, HLA-DQB1, SLC25A6, VTA1, SLC66A3, LDHA, PRKAA1, ATP6V1G1, CDC42, RAB7A, TNFSF13B, PTK2B, RHOG, DMXL2, IFI16, HK3, MARK2, XAF1, CFL1, ATP9B, CD93, MAT2B, ATXN2L, FGD2, STAT5A, ZYX, ZFAND5, AMFR, UBA7, PPP6R3, TMEM259, IFNGR2, RAP2B, CASP4, IER5, PSMB10, RASAL3, ARHGDIB, EIF3G, PPP3CC, PSTPIP1, ZAP70, PABPN1, CIMAP1B, AQR, DOCK8, BSG, LYZ, KDM1A, PILRB, PTGES3, MTPN, STXBP5, HNRNPA1, JUN, ELOVL5, MON2, DNM2, HLA-A, PGD, PFDN5, ARIH1, SLC8A1, PARP9, NLRC5, APBB1IP, MT-ND2, LEPROTL1, HIPK2, CALM1, TREX1, PPIB, FLI1, CLEC2D, ARHGEF6, ABTB1, DGKZ, TRIR, SIVA1, SMCR8, PSMD13, C12orf57, OPTN, IFNGR1, IRF2BP2, CPNE1, RPLP0, IRF8, H2AC6, FBXL5, PNRC2, TCF7, CCT5, GNAI3, CDKN1B, LSM14A, AKIRIN1, ARAP2, DYRK2, MCM3, OASL, TUT7, MX1, AHNAK, ABRACL, IKZF1, DENND2D, HLA-E, FYB1, PPP4C, USF2, MAP1S, RPL3, KARS1, ASAH1, CTSD, VKORC1, FTL, SNAP23, SRP72, TMEM59, CSK, DPYSL2, PHYKPL, UBE2Q2, ATF4, TPT1, WIPF1, PKM, USP25, FOXK2, GNAI2, CLK1, RANBP3, SIRPB1, HUWE1, PACS1, FAM120A, FLT3LG, PRMT2, PARP12, GRB2, ARHGAP4, MARCKS, KLHDC2, PHF1, HLA-C, MT-ND4L, VAV1, PPIA, WNK1, HLA-F, ADAR, PIM1, ZBTB20, CCND3, NOP56, EIF3A, TMPO, CERS2, RBM5, EIF4A1, HNRNPF, ANXA6, MAP3K11, CLIC1, INTS3, CNBP, DDX17, TSC22D3, SLC25A5, ZZEF1, NPC2, RPL7A, PARVG, DHX15, BAZ2A, NAAA, LBH, ARL2BP, UBE2D3, FIP1L1, ELF4, NFATC2IP, PLSCR3, COTL1, LIME1, YTHDF2, CBL, MRFAP1, SYNGR2, PCMTD2, CORO1B, PRRC2A, POLR2M, BLTP2, LILRB3, RPS6KA1, MX2, HNRNPL, UBQLN1, ANKRD13A, ALOX5, STK10, MTSS1, TRPV2, MLKL, TOMM5, PDE7A, MYL6, KMT2C, HGS, HPCAL1, CAPZA1, TRIM22, CSNK1D, UBR4, FGL2, ZNF106, EPB41, LENG8, PBX2, PLEKHO2, ATAD2B, CTSZ, CD47, CYTIP, SLC25A3, MDM2, PPP2R1A, C1orf162, CD74, PIK3R1, RAC2, CDC42SE2, RASSF3, RC3H2, SHFL, LEMD3, MAP3K1, SELENOH, SRSF5, PPP1CB, MEFV, RGS19, SSR2, SSR4, RPS25, CTSH, RASSF2, TBC1D1, CREBZF, PEA15, TRABD, ARHGDIA, ADAM8, ZFAND6, STAT1, CYBC1, S100A6, SELENOF, CLTA, DUT, LDLRAP1, TRAF3, TCF25, CD3E, ACADVL, ZNF316, RASGRP2, UBXN11, IL7R, GOLGA4, ZC3H7B, UBALD2, CSDE1, SON, RPS20, CCNL1, GNB1, KLC1, WDR26, CHMP2A, PUM2, IVNS1ABP, SH3TC1, LCP2, SDF4, METTL26, EIF3F, TSPAN14, DDX6, MT-CO3, HLA-DRA, UCP2, VCPIP1, RAP1A, IFI6, CSF2RB, LRP10, ZNF217, TMED10, STING1, ACTN1, MT-CO1, DDX39B, EIF5, MFNG, TMEM123, PARP14, FOXK1, SRRM2, BCL9L, ZC3HAV1, EEF1A1, NAPRT, MTMR14, PFN1, ATF6B, U2AF2, LPGAT1, PHRF1, TAP2, RPS7, JUND, HLA-DMB, TGFBR2, MCM3AP, SMAP2, H3C10, CAPZB, COMMD10, RCAN3, STXBP2, PHF3, ZDHHC18, RAB6A, CRTC3, MBTPS1, SLC30A7, RPL31, GMFG, RPL24, NAGK, PIK3CG, IQSEC1, MAPKAPK2, BLVRA, PPP1R15A, PCBP1, RGS10, PIK3CD, B4GALT1, SFI1, KAT8, ABI3, ZBTB7B, RPN2, CD4, TRAF3IP3, ARHGEF2, NCKAP1L, PREX1, UBE3C, TMC8, IST1, ARAP1, GUK1, EVL, CAPG, IL32, GPX4, YWHAB, TRAPPC5, PRELID1, PYCARD, PSME1, MZT2B, FCMR, KCTD12, RPS4X, ANKFY1, GRINA, SF3B1, GRK2, CORO7, RPS11, CD44, EHD4, SF3B3, EMILIN2, FXYD5, SSBP4, PNRC1, NSD3, TBC1D10C, ALKBH5, PDE3B, LAP3, NCOA4, MS4A6A, IL10RA, RBM3, CYTH4, BET1L, PLXNB2, AIF1, CD37, ANKRD12, USP39, FHL3, CTNNA1, ZNF276, AGTRAP, ARF6, TIMP1, HNRNPC, KLF13, MIDEAS, RPS6KA4, TAPBP, ITGB2, WAS, MSN, FAM117B, DOK3, PGK1, RPL14, PHF20L1, EMP3, HMGN1, ARID1B, MT-CYB, UNC13D, SYNE1, PCSK7, AP2A1, HERPUD1, MINK1, TAF15, ARHGAP45, ACTR2, ATP13A1, LCP1, SNX17, LRRC25, SYNE3, UQCRQ, ARHGEF18, NRROS, RPL6, NLRC3, TMEM175, PPP4R3B, GMIP, VPS51, PIM2, OGFRL1, RPS27, GLG1, BTG1, ISG15, DDX3X, CLPTM1L, CD6, INPP4A, CARD11, PRRC2B, LARP4B, RBM39, RPS15, ARL4C, S100A4, SASH3, TMBIM6, TNIP1, AHSA1, SCAND1, GPR132, RPL10, OGDH, CCND2, EP400, STK4, LFNG, TOM1, PTPRJ, UBE2L6, KIAA0930, TGFB1, TNFAIP3, ACTR3, NUP93, IFFO1, IFRD2, SF1, HSPA5, NLRP1, ARHGEF3, ARRDC1, RNF10, CD14, SRSF3, PRKACA, RPSA, EMB, RPL36A, JTB, RPS8, ITGAM, RIPOR2, CASP8, NDUFV2, EHD1, TMEM50A, STX11, RPS17, HELZ, TYMP, HELZ2, VCAN, NARF, DENND4B, SUPT5H, LGALS9, TTC17, SERP1, IL17RA, PHIP, CFD, S100A10, CCR2, AKAP13, RBMS1, RPS19, YTHDF3, TAGLN2, IQGAP1, SREBF1, EEF1G, CXXC1, MOB3A, EIF2S3, RPS6KA3, JAK3, SRSF4, RBBP4, PLCG1, RASGRP1, LAT, SNRPB, NHERF1, STX16, MGAT1, FLII, PKN1, DDX24, PRKCSH, MT-CO2, ARHGAP9, CNN2, ZFP36, BCL11B, COPE, TRIM8, RNF19B, TRIM28, PIK3R5, SMG1, INTS6, UVRAG, HIVEP2, ATP5MC3, CDK5RAP3, DHX16, NUCB1, PLEKHJ1, NUMA1, NACA, SOD2, CD53, KIF22, RPL36, YWHAZ, BAG6, ITK, HSP90AB1, RPS3, ARPC1B, RPL18A, MXD1, SBNO2, CST3, PIEZO1, SART3, AOAH, KPNB1, LAMP1, SSH2, RPS13, ATP10A, GBP2, ETV6, OS9, EIF3B, NUCLEOLIN, FGR, SMAP1, SYNRG, APBA2, TMX1, SPTBN1, RPS10, UBASH3A, RIC8A, CDK13, CYTH1, DNAJC5, MAPK8IP3, HMGB2, ATP8B2, GSTK1, MAST3, KAT7, LAPTM5, RPS9, GATAD1, ACSL1, TRRAP, WHAMM, INPP5D, CALM3, HAGH, SRGN, RASA2, IRF7, YBX3, NRGN, SLC24A4, LTBP3, BRWD1, RARA, CD48, CMTM7, MAN2C1, AKR1A1, NDUFA13, UQCRB, PRR14, SNX18, MYO1G, JAK2, RPS15A, USP4, CYFIP2, GPSM3, ABCC1, CIAO1, HNRNPA3, DBNL, ATP1A1, RPL21, RNF213, YTHDC1, TGOLN2, LAMTOR1, RASA3, LYST, ATP11A, KMT2A, MAP4K4, VASP, SERPINB1, MRPL41, RNPEPL1, TNFRSF1B, SEPTIN1, SH3BP1, RIN3, TAOK1, SPTAN1, ARL6IP5, TUFM, CCR7, APLP2, HNRNPM, PTPRCAP, NCF1, UXS1, NOD2, CLEC12A, SMCHD1, TSC22D4, FUS, CREB1, SET, IRF1, MCL1, RPS24, ADCY7, MT-ND1, ARRB2, BRD2, EML4, HNRNPK, CSF3R, FPR1, SPPL2A, PLOD1, DOCK11, ULK1, TTYH3, PPM1M, LDHB, NAP1L1, PTMA, CD55, ADIPOR1, AGTPBP1, UBB, IFFO2, P4HB, CERS5, USP22, RPL13, SORL1, SEMA4D, IFI27, RPL4, PSMB8, NOP53, PIAS4, LSP1, TAP1, IRF2BPL, CEMIP2, HSPA8, WARS1, IFI30, DUSP1, CRTAP, MACROH2A1, CYBA, CALM2, MKNK2, LPCAT1, SRSF9, QSOX1, RPL7, EIF4H, CPSF1, HNRNPU, SATB1, RCSD1, ATP2A3, ATG4B, PITPNM1, RPS5, ATG3, CBFB, PPP1R12A, JAK1, GHITM, KLF4, MGAT4B, GLUL, OAS3, SRSF1, TOMM7, LRPAP1, HLA-DPB1, LRP1, GBP5, NCF2, CYRIB, GDI2, NDUFB2, CEACAM21, AZIN1, ARL6IP4, BECN1, GIMAP7, EIF3L, LUC7L2, ANKRD11, LGALS3BP, CLTC, FKBP8, RPL34, NKTR, RXRA, HLA-DRB5, LYN, PRPF8, SSU72, PTPRA, BRAT1, CENATAC, TMEM165, PFKL, HERC1, KDM2B, XRCC6, VPS13C, FOXO1, PKD1, TNRC18, PLEC, MT-ND5, VSIR, PAG1, CTNNB1, RPL5, KDM4C, HNRNPH3, CUL3, HAPSTR1, RASSF5, STK17B, PPP1R12C, NADK, S1PR4, PDXK, ARHGAP30, CCT2, DELE1, RNH1, KDELR1, ARPC2, ZBTB33, RNF216, ADRM1, ANXA5, CCDC88B, MYO1F, SMARCB1, GRN, RNF149, RBM15B, HNRNPH1, EIF3D, FOS, CMPK1, GNA13, RBM8A, TENT2, HPS1, CD247, PSAP, SIGLEC1, TLE4, HMGN2, MPEG1, PPP2R5C, EEF1B2, DOCK10, IPMK, MED13L, DIP2A, SUMF2, ACAP1, FCGRT, RTN3, TNFRSF1A, SF3B2, PRKAR1A, MAPK14, EIF5A, SIN3B, HSP90AA1, VIM, FLNA, ARHGAP27, CORO1A, DCAF11, GLCCI1, RAD23B, ESYT2, EFHD2, NOC2L, C6orf62, H2AC11, FYN, H3-3B, TMED9, CAPN1, CAB39, COMMD9, VPS28, PLCB2, DPYD, GPI, EPN1, SNX3, TBC1D14, RNF187, DVL3, NFATC3, SHISA5, CAPN15, FCN1, TPM3, SPI1, DDX5, DDX42, GSTP1, SNRPD3, BACH1, RPL15, RNF166, STOM, PAK2, PTTG1IP, DIAPH1, RAB5C, EPC1, SERPINB6, JUNB, RPS29, RAB24, GAK, PIK3AP1, SNRNP200, MPRIP, RAPGEF1, GNB2, TRPC4AP, XRCC5, SUSD6, PSIP1, LILRA2, PXN, ARRB1, IMPDH2, SLA, PDK1, CYLD, PPP1R9B, RPL19, BID, SPN, LCK, RPL38, PKN2, FTH1, PIM3, LUC7L, BPTF, CALHM6, NDUFA10, PNPLA6, TRA2B, HSP90B1, ELAVL1, TCIRG1, FGD3, STUB1, TIMP2, SAMHD1, ZNFX1, SBF1, GSK3B, TMEM63A, RPL32, SCAF11, ATP5F1D, IFI44L, SKAP1, UTRN, COX7C, SFPQ, ANKRD13C, ZNF75A, CALR, ARF1, SIRT1, YWHAQ, LASP1, MRTFA, PRKD2, AK2, SELENOO, DAZAP2, CCM2, HK1, CASC3, EEIG1, PMM2, CAT, ITGB1, RPL11, GUSB, RPL9, GPATCH8, IRF9, DGKD, UBC, ARGLU1, IFI44, PIP4K2A, GPS1, SLC12A7, NONO, LYPLA2, MTA1, TKT, ADGRE5, ARL8B, CIRBP, KLF6, FMNL1, LRCH4, HNRNPA2B1, GTF2I, CDV3, MYD88, HNRNPUL1, SARAF, USP47, BAZ1B, PTPN2, HEXB, ADGRL1, RPS6, SH3GLB2, P2RX7, HLA-DRB1, PTP4A2, CIB1, SHARPIN, ITGAL, LIMD2, CAMK1D, ACTG1, CTC1, IGF2R, ACTB, IRAK1, DPP7, KLF2, OAZ1, ARHGEF1, BIRC2, MAP2K3, ETS1, SEPTIN6, LMF2, TTC39C, MYCBP2, GAPDH, CAMK2D, FBXO33, ITGB7, NUMB, RPL23, TARDBP, RPL28, METTL9, RHOB, TSN, SH3BP2, SLC38A10, ATP6AP2, NPM1, CELF2, CAP1, TMEM131L, SRSF6, ACTN4, NDUFAF8, PPP1R18, MYO9B, PML, KCNAB2, ATP6V1B2, SERINC5, CHMP4B, CHD3, CTSS, RGS14, RNF114, MYL12A, TMEM204, TRAPPC4, RPS27A, H4C8, SETD1B, LILRB2, HLA-DPA1, CEBPB, TNRC6A, KDM5C, HMGB1, LUC7L3, RBM14, TERF2IP, SLFN12L, MYH9, ARL6IP1, MAML1, WDR1, H3-3A, ABHD13, NOSIP, TLE5, PTPN1, MAP2K2, MYO18A, IL6ST, YPEL2, HP1BP3, PTPN6, TMED5, H1-10, SUDS3, NDUFA1, RPL35A, CYBB, HNRNPD, SEPTIN9, NCK2, SLC11A1, PAK1, ZEB2, TALDO1, KCMF1, TAGAP, EFCAB14, COX5B, SEC31A, PLXDC2, NDUFB7, SEPTIN7, PARP10, CD3D, TPM4, FCER1G, FAU, COLGALT1, POLR2A, DRAP1, GAA, RBCK1, EDRF1, LRRC8C, DYNC1H1, NUP210, ATXN7, MRFAP1L1, MAN2B1, NFKBIZ, ARIH2, NAP1L4, SQSTM1, RNF126, SLC27A3, RASSF4, BRD9, ITM2B, RPL26, SIGIRR, QKI, RPS21, CARMIL2, NCOR2, MAZ, DOCK2, AKT1S1, RUNX3, SERBP1, DEF6, GIGYF1, IL16, TXLNA, PSMD3, FAM78A, PRKCB, MACF1, HCK, ARF5, POU2F2, DUSP6, TSPYL1, HECA, VMP1, ST6GAL1, DTX3L, ARID1A, SPCS3, FBRS, ANTXR2, PIK3IP1, BIN2, SYNCRIP, JAML, EEF2, DAPP1, MAF, ATG14, LCORL, TNFRSF14, ANXA11, SMG7, CASP1, MBNL1, VCP, ITGA4, CSNK1A1, PET100, CHURC1, CDC42SE1, TMA7, ALDH16A1, CCNI, UBAP2L, PRRC2C, REEP5, ZNF800, RPL13A, PLEKHM2, DHRS7, LDB1, RPL27, MATR3, ARPC4, OGT, AIP, NCSTN, UQCRH, TRAPPC12, GSE1, ISCA1, UBE2D2, SEC61A1, STAG1, OFD1, BRD4, LRIG2, NOTCH2, H2BC5, ATP6V0C, CHST15, CFLAR, FKBP5, SNX2, RPL18, PSMB3, TMC6, ICAM2, SLC44A2, MAFB, ELOB, GRK6, TGFBI, COX8A, RPS2, ANKRD44, ADD1, TMEM168, SRP9, PBXIP1, PLXNC1, RACK1, SULF2, CSF1R, SERPING1, PTPRC, KSR1, CAPN7, SAP30BP, STAT3, CCDC88C, MAP7D1, SNX27, PNPLA2, MECP2, RPS28, VAPA, AKNA, PNN, SRCAP, PLEK, SPINT2, SERPINA1, PARK7, RPL22, CAMK4, ALDOA, TMOD3, BST2, SYK, ARPC3, STX10, LY6E, CIAO2A, RBL2, CNPY3, HNRNPDL, NCLN, PRMT2IP, PLEKHO1, EIF4B, KAT6A, STAT6, RPS14, RELCH, TNFAIP2, TNFRSF25, FKBP1A, KIF13B, NUP50, ILF3, IFITM3, RPL10A, RPL27A, SIPA1, TRMU, SUN2, KIF5B, DIDO1, RPL30, PRMT1, DENR, KLF3, BCL2, NDUFA12, MGRN1, RTF1, KHSRP, EIF1, B2M, MRPS34, TPI1, CD300E, UBA52, CD81, LILRA5, NBEAL2, NOL7, ZBTB7A, MBOAT7, MIF, APOBR, AHR, TPP1, THEMIS2, RPS23, KDM6A, TRA2A, NDFIP1, ITSN2, BCL3, CRKL, SH3KBP1, TXNIP, BCAP31, LRRFIP1, AEN, BTF3, COX6B1, RPL29, FRAT2, WDR82, PPDPF, MT-ND6, PRDX3, EIF4A2, MICU2, RBM23, HNRNPUL2, MYC, BIRC6, PRKX, RIPOR1, HDAC10, RHOA, BTN3A1, IER2, PLEKHA2, CDYL, POLDIP3, ZNF512, PSMA7, YY1
Column: Table_3.xlsx-SA-Unnamed_4

Genes (1407): FBXL5, LAPTM5, ZCCHC3, PNPT1, LRRC47, CD300A, MAP4K4, TES, ATAD3B, EPC1, CMTM6, TNIP1, NUDCD3, SLC9A8, RPS6KA1, ACTG1, CD1D, EMB, UBA1, MTDH, UBC, CDV3, BST2, ARPC3, MAN2C1, AHCY, PUM2, WASF2, SEPTIN1, CTSD, POGZ, CDK11B, MINK1, KDM5A, RPS9, LTBR, TNS3, RPL32, TCN2, ANKMY1, FAM8A1, NT5DC1, HSPA8, RPL15, P4HTM, NUCB1, P4HB, RC3H1, CORO1A, HLA-DRB5, CTDNEP1, ADD1, RPL27A, IQGAP2, FAM117A, PTBP1, RPL14, RNF169, ARHGAP4, APP, RPS13, SERF2, ADAR, FGL2, ITSN2, NRAS, NBEAL2, KAT7, TTLL3, SORT1, UBE2R2, HIPK1, VAMP3, HSP90B1, RCC1, NUCLEOLIN, ATP6V1B2, EPG5, SH3TC1, PDCD4, SEMA4D, UQCRC1, FAM120A, CALM1, ANXA2, IGF2R, TNFRSF1B, NCOR1, PBXIP1, RPL30, ZBTB18, DPYD, CD300C, RIC8A, BIN3, UTRN, S100A9, CHMP4A, EPN1, RAB7A, KDM4B, MYBBP1A, STX4, CNNM2, HEXB, JAK1, CCAR2, BCL11B, ZCCHC2, RAP2B, SIRAL2, PICALM, THOC5, HSP90AA1, TMC8, SPTBN1, NUP50, LMO2, PPT1, NOTCH2, RPL18, H3C10, TAB1, TNFAIP2, ASGR2, HNRNPC, IFITM2, NECAP2, DENND4B, IQSEC1, TXNIP, MCL1, PACS1, CHD4, FGD3, FCER1G, VPS26B, NUP210, COPE, SLC25A39, H1-3, SDCBP, GNA13, PRKCB, AHNAK, RIPOR2, BCL9L, PAFAH1B1, TMBIM6, TAGLN2, HECTD4, RPL4, ARL11, ATP5ME, RBM3, NFATC3, KPNA6, HBS1L, GPR157, MICAL2, CRKL, FNBP4, TCEA1, ATG7, HNRNPA3, SLC38A10, NEU1, RPL29, PSMD7, LGALS3BP, ATG16L2, SREBF2, CRTC1, MPEG1, BIN1, HERC6, DOCK2, AK2, BAZ1B, CDC42, TRRAP, ZBTB48, N4BP1, LILRA1, FPR1, H3C14, BIN2, TECPR2, EIF3E, EIF1, SNN, MIB2, SLC25A3, RERE, RPL7A, TAPBP, CLIC4, DAZAP1, MAN2A2, PSMD4, PXN, DOCK11, ESRRA, NFAM1, PLEKHO1, NR1H2, DMXL1, OAZ1, ARL16, B3GALT6, PLEKHM2, SSR4, KDM6B, CTSZ, CFLAR, CORO7, ABTB1, RAB40C, RBBP6, KIAA0930, FADD, PNPLA6, ARHGAP30, RNF40, CD37, CXXC1, HERPUD2, ITGAX, MESD, MTCH1, PIM1, NRROS, PTPRC, PCBP1, LDHB, HELZ2, PARP14, RPS14, RPL7, FAM193B, ARHGEF2, BAP1, JUN, THAP3, SNRNP70, STEAP4, RPL13A, GIGYF2, NUDC, HSPA5, FYB1, SUMO2, TNFRSF18, TSC22D3, CCDC88B, CYLD, UBE2J2, LBR, AGO4, PIK3CD, MAP3K1, FBXO11, JAML, ATP10A, DIDO1, KLF3, RAB5IF, CDC42SE1, SCO2, FERMT3, SRSF5, PSMC1, SAP30BP, TBL1X, DGLUCY, OSCAR, PARK7, ADGRE5, CLCN7, PFN1, ACTR2, PABPC4, RPL21, RER1, DIP2A, MS4A6A, RPS28, AGRN, TRIM44, CTDSP2, DICER1, ZNF394, CD44, ZMIZ1, RNF139, PLAGL2, ZFAND5, MYCBP2, NOC2L, PPIB, MTREX, PHRF1, MRI1, GLUL, ELAC2, SMAD3, AFF4, EFCAB14, KLF4, TEDC1, SLC38A1, INF2, AP2B1, MYH9, CUL3, GRINA, IKZF1, ABHD2, PTEN, MKI67, INSIG1, PRKACA, HPCAL1, KCNA3, UBXN11, DDHD1, NCLN, DHX9, KHNYN, RPL26, PFDN5, CALR, CCDC88C, ANP32A, BCAP31, MAN1C1, MAP7D1, ARHGEF1, SOAT1, RAB5C, SPN, PSAP, SRCAP, DLST, MBD4, FLI1, GIMAP2, CTSB, RHOQ, UBA6, IRF2BP2, BTG2, UBB, ILF3, ARAP1, KIF21B, WARS1, SPI1, APOBR, ARRB2, IKBKG, TMEM170B, MAML1, SLC3A2, FTH1, PAG1, CTSH, RPL11, GNA15, MT-CYB, TYMP, TMEM131L, SLC6A6, DDX5, SKIC2, ETS1, HP1BP3, GDI1, GANAB, SLC35A4, RPSA, SRA1, CPVL, EPB41, ACADVL, ARPC4, TOM1, KSR1, RPS4X, WNK1, MSL2, PRPF31, EP400, GPSM3, DDOST, ICMT, LPP, PWWP2B, SERINC5, DIAPH1, SART1, HNRNPA1, PGK1, RNMT, KMT2A, ZNFX1, SMCHD1, RFC1, MIDN, MAP3K3, PLEKHO2, LDLR, ANXA6, LRRFIP1, TATDN2, ITGA4, GALT, TFE3, MEFV, MX2, WRAP73, PITPNM1, KIAA0232, RNF125, CDK17, DGKD, ATG2A, NUDT4, LGALS9, DYSF, SIGLEC1, PLAAT4, ARL6IP1, CEBPD, USP19, VPS13D, WBP11, ADPGK, CDK12, EIF5A, GNAI3, SERPINA1, TBCK, MIF, H2BC15, ATP11A, TLN1, PTP4A2, SND1, TGFBI, INPPL1, ITGAM, HDLBP, BAG1, AURKAIP1, KHDRBS1, CSNK1D, TAOK3, RMND5A, ZNF655, DDX60L, ADRM1, ANKRD13D, MT-ND1, DEF6, RPN1, CEP192, ST6GAL1, ABCA7, NLRP3, PPP4R3B, H2BC18, PLXNB2, TCIRG1, PRPF6, MRPL19, SBNO1, MAX, DNM2, TPM3, MAN1A1, ABCC1, RPL28, VAMP2, NCOR2, TRPV2, LILRB3, ARHGEF18, CYBA, TPI1, SKI, METTL9, CSDE1, KDM3B, NUMB, ACTN1, SPTY2D1, C2, KIF5B, QSOX1, ELMO2, TRA, MAN1B1, EIF4G1, ATP2B4, SOCS1, CEP104, RANBP2, DUSP1, CIB1, EEF1G, CD63, TMEM63A, ACAP3, KHSRP, GIMAP5, CAMKK2, WAS, LMNA, MACF1, NOP10, OS9, SNF8, PTPRJ, SMG1, PEX10, PPIG, C1orf122, CHMP1B, DNAJC3, ENO1, GOLPH3, TRANK1, RPL12, ARK2N, TTYH3, CCNI, PISD, ALOX5, PATZ1, CD163, ZC3H18, DENND1C, MCM7, PLCB2, SNX19, MEF2C, AKAP13, TRAPPC10, MYOF, PPP6R1, PPIA, RSRC2, RBM14, ABCB8, STXBP3, NUMA1, LGALS1, KLF2, SLC12A9, FAM234A, SESN3, NBPF8, ITGAL, RCSD1, WDR1, RTF1, HES4, LSP1, SYK, DFFB, SFXN3, RASSF4, TYROBP, ATP1A1, ANKRD12, FBL, DUSP5, VPS8, ITGB2, CMTR1, EGLN1, EIF4B, IRF1, SORL1, AATF, CNPY3, PLEC, RIC1, DNAJC11, WHAMM, TBC1D1, CHD2, PRKAR1A, PTPN18, ACTN4, IER5, VCL, PSMB4, NOTCH1, SENP6, LRPAP1, DOK3, LARP1, SFI1, JUND, TASOR, PNRC1, EIF3A, MARCKS, FOS, HNRNPK, SF3A1, SLC25A11, MED31, PHIP, PLAUR, UBE4A, MACROH2A1, TBC1D9B, INTS11, MAU2, GNB1, JUNB, BCLAF1, EVI2A, SUN2, CLK1, ITPKB, ANKFY1, WBP1, SPTAN1, ARPC1B, ACLY, NAGK, SYNCRIP, SPG7, YPEL3, IFI44L, CTSS, FMNL1, UBA7, USF2, PKM, LIMD2, UBE2D3, GCH1, HDAC10, CDKN1A, PPP2R5C, MZT2B, NUCKS1, UBTF, MAZ, DVL1, TALDO1, ACIN1, SH2B3, MLLT6, SASH3, SMARCB1, HMGB1, ACTB, IL7R, SMARCA5, TECPR1, MEF2D, AKT2, STXBP2, PCNX3, ZEB2, NT5C, ALDOA, SLC25A33, ENGASE, TGIF2, RHPN1, SLC9D1, RBL2, BAG6, DBNL, BNIP3L, NONO, MAP4K1, RHOB, PHF11, HLA-E, VPS41, RPS19, SRPRA, KLF13, IFI27, CTNNB1, SRGN, RSRP1, MT-CO1, RPS8, OGFR, IRF7, RANBP3, STAT6, EIF4H, PCBP2, ANKRD13C, SSU72, HUWE1, THBS1, MED13L, H1-4, TYK2, LDHA, AP1M1, TGFB1, NFE2L1, INPP4A, MFNG, TMEM50A, HLA-DRA, KLHDC2, ZZEF1, MX1, IMPA2, STAT3, HCK, RAD23B, NLRP1, LCP1, STX11, CSNK1G2, STK4, SETD1B, RBM33, APLP2, NPM1, PRKCSH, YBX1, CYFIP2, MBD6, SPNS1, FAAP20, ARPC2, LBH, RASA3, CD4, PBX2, CDK13, BCL3, EVL, NOP53, NFKBIA, CMPK1, IER2, MAST3, STAT1, EHBP1L1, SRSF7, PTGES3, RAD23A, LRCH4, OXSR1, CHST15, C1orf174, EIF4A1, TRABD, ATP2A3, PSME2, THRAP3, PPM1F, JARID2, GLG1, MIDEAS, LEMD2, HNRNPU, PNPLA2, BPI, ARHGEF3, RRAGA, POGK, CRTC2, GIT1, STX10, HAPSTR1, TARS1, LY6E, DCAF15, LYZ, TCERG1, UBALD2, PSMB6, RNF38, BTG1, YDJC, IQGAP1, HLA-A, GPX4, MFN2, TAF1, LY75, HNRNPA0, MZT2A, ATP2A2, FAM53B, SNX17, SMARCC2, PRKCQ, IFNGR2, AHCYL1, RBM15B, STK17B, RXRA, ACTR1B, SMAP2, PCF11, UPF1, VASP, SNX18, ATP5F1A, TNRC18, KCMF1, MAT2B, AHR, RO60, KCNAB2, EEF2, IFITM1, FYN, ATP13A3, ARHGAP27, MTA2, LTBP3, RGS1, PTPN6, PNP, SCAF4, FOSL2, ZBTB44, TMED9, STAT5A, FDFT1, PLD3, ARID1A, RNF19B, MRPL20, MRFAP1, GNS, LRP10, WBP2, RNPEPL1, NSMCE4A, MYO15B, MYLIP, TIMM13, GPI, SPEN, MAF, USP24, MAFB, PSMD11, TLE3, IRF8, ANKS1A, CORO1C, CCND2, SH3BP1, EMP3, MAFK, CUX1, KCTD12, VCAN, RTCA, MPRIP, SLC20A1, CSNK1E, HK1, RPL6, ULK1, SH3BP2, SLC25A5, CDK9, UNC93B1, IL6R, RBBP4, PTK2B, TACC1, PPP1R18, FAF1, FOSB, HSP90AB1, IFI30, HDAC7, BRD4, PPP2R5A, OBSCN, HERC1, LPCAT1, H1-10, RPS3A, INTS1, NDUFA10, TKT, GIGYF1, CAMTA1, FOXO3, NFKBID, WDR7, GNAI2, PREX1, RRP36, RAD21, PPP1CB, WIPI2, EEIG1, PDZD8, COTL1, PSTPIP1, TCF7, ECH1, RPS3, MTPN, CLTC, TAGAP, KCTD20, ZNF592, CSGALNACT2, PLK3, PLXNC1, BSG, FKBP8, PUM1, MLF2, TMEM259, TMSB4X, DDX24, SF3B2, RPRD2, ALKBH5, PPP1CA, ZC3H4, WAC, LEMD3, CRY2, DENND5A, CEBPA, PARP10, VAV1, TRAF1, FBRS, NBPF14, SDHA, PPP1R15A, CNN2, CSRNP1, PDE4B, TXNDC5, LYPLA2, IFI35, RIPK1, DDX17, C1orf52, TBC1D10B, MKNK2, VIM, FCGR2A, RPS7, IVNS1ABP, YWHAB, XRCC6, CDC34, SF3B1, H2BC21, PRNP, HMGN2, SUPT5H, ZMIZ2, ECE1, VSIR, MAP4, CEBPB, CASC3, OXA1L, ARF6, ARHGAP25, PRKCZ, S1PR4, RASSF5, MATR3, PAPSS1, NR2C2, HADHA, CIRBP, TRIM28, CD3E, TMT1A, SNRPD2, NDUFS5, EFHD2, CDK11A, NLRC5, TMEM123, ARL4C, VPS37A, URM1, DOCK8, CFL1, UVSSA, KLHL21, HMGXB3, TSC22D4, DYNC1H1, CD74, NDUFB2, SMC4, PELI2, CELF1, XRCC5, TBXAS1, CAP1, RASAL3, TEX261, HDGFL2, SAMHD1, LCK, TRIB1, KTN1, RASSF2, MT-ND4, CAPZB, HYOU1, ATAD2B, UTS2, RCC2, ARAP2, TNFSF10, TRAF2, CD82, NADK, TNFRSF4, CELF2, MAP3K11, PKN1, SMARCA4, EWSR1, ADD3, GRK6, FNDC3B, UBE2I, LCP2, SLC35E2B, ZNF512B, LYN, MYD88, TLE5, EIF2S3, TRIM14, RAB10, ROCK1, DTX3L, NHERF1, PPP1R9B, SLFN5, CD46, RILPL2, ATP5F1B, RGS19, SMCR8, STK10, ZFP36, CYTH1, CSNK1A1, ZPR1, GAPDH, EEF1A1, AAK1, RAN, OAS3, CFP, DHX15, TOMM5, MBTPS1, NAXD, MAPK8IP3, ATP8B2, VCP, ZFP36L2, TNFRSF25, ZNF664, NCF4, PTMA, MYO9B, IFI44, FGR, ATAD3A, PCED1B, SQSTM1, EHD1, SPOCK2, H2AC6, AKNA, LEF1, ESYT2, SMC1A, CYP4V2, PABPN1, PANK4, RPL9, ZFYVE26, VMA12, SDF4, COP1, PIEZO1, CD14, RAP1B, ATRAID, PRMT2IP, PSMB1, SPAG9, FLOT2, KLHL17, INPP5D, DNAJC8, STAB1, ATF4, PIM3, KLF6, SEC31A, BCR, BASP1, MXD4, ARF1, SIAH1, AGTPBP1, KDM2A, NOP14, HBB, GGA2, DAP3, HNRNPF, ZNF75D, TM9SF3, LRIG2, HIPK3, SAT1, COX6B1, GNAS, CGGBP1, IFI6, IL32, EXOSC6, RNF157, FLNA, MEGF6, KLF11, MYO18A, HSPH1, ARHGAP45, KMT2D, SMARCA2, RCAN3, CAPN2, LTF, TFDP1, GGA3, CDC25B, RHOA, ANKHD1, MAEA, CIITA, GDAP2, GRN, CST3, RPL22, NOL9, GID8, TGOLN2, HNRNPL, PSMB9, GPBP1L1, MAP2K2, EIF4G2, PLCG2, RMC1, CAPN1, ATP13A2, M6PR, NCKAP1L, PSMD3, BICD2, SET, CIAO1, CNOT12, PLCH2, TRPM7, ARHGDIA, RUNX3, CAPZA1, DUSP2, CD300E, EMILIN2, KPNB1, CCAR1, RPL10, CALCOCO1, HNRNPH1, DHDDS, ABCA1, OGT, YWHAE, NKIRAS2, PPM1M, TPT1, NIPBL, CERK, TRIM26, SYTL1, IL17RA, BLTP1, MECP2, TRPC4AP, RPLP0, GMIP, SRSF2, NUDT22, GET3, THRA, MGAT1, GPR132, DDX21, SERINC1, CCNDBP1, SBNO2, UHRF2, CPTP, CMPK2, SNTB1, RPS17, SNX1, DISC1, TET3, MOB3A, COX5B, NDUFAF3, GBP2, USB1, GRB2, PFKP, HNRNPM, EEPD1, NFKBIZ, ISG15, MYADM, DGKZ, RPS27, SGSM3, PHKB, RPS24, ZNF316, ZYX, CCNL2, GATAD2A, H3-3B, BRD2, RBM4, ANXA1, FHL3, CDKN1B, YWHAZ, LRRC8D, ZBTB7A, BRPF1, RELCH, THEMIS2, RETREG2, TMPO, ATP6V0D1, LARP4B, RGS14, FN1, HSF1, RPL13, POLR3E, WDR45B, ZNF641, RAB31, PABPC1, HNRNPH2, RNASET2, DPP9, SCML4, PHF2, TERF2IP, FBRSL1, GADD45B, TMEM127, WDR81, TRMT61A, CASP1, SAFB2, PRRC2A, CPSF6, CHD3, FNTB, EMC10, LAMTOR4, MYO1G, GRK2, NSD3, MARK2, ANXA5, HCLS1, TPRG1L, LRP1, PIK3R1, PAGR1, TESPA1, SELENOF, RAB11FIP1, H2AC18, HNRNPDL, TRIM22, SACM1L, RPL8, HDAC4, PDS5A, CD247, FLII, RNF213, XRN1, IPO7, OGA, TMC6, CSF1R, SUSD1, PET100, NAPRT, TNFAIP3, RNH1, FAU, SNX27, TPD52L2, TCF7L2, CSK, NFATC2, CSF2RB, LENG8, CREBBP, TBCC, PER1, SGSH, ZC3H11A, ZBTB7B, AGO1, PCSK7, PSME3, APOBEC3C, WDR26, PSMC5, NPHP4, TJP2, NUP155, DUSP6, FRAT2, PRXL2B, COPA, CNOT1, KDM3A, OGFRL1, NR1D1, ARL6IP4, CDK5RAP3, CALM3, AP2M1, CNOT2, ZBTB16, ANKRD11, SEPTIN9, RNASEH2B, ATP5F1C, CPPED1, PGD, CARMIL2, KMT2B, EAF1, SRRM2, JAK3, NRGN, LASP1, TRA2B, NMT1, TMX1, JMJD1C, ARIH1, RPL23, SF1, DDX3X, CITED2, CLDND1, H6PD, STX6, AOAH, PGS1, CSF3R, EIF5, PRPF8, REXO1, SNRNP200, MYO1F, LRRC59
Column: Table_3.xlsx-SM-MA-Unnamed_4

Paper: PMC7291606
